Source: Rummagene, which extracts columns of genes from supplementary tables. Genes are given as human symbols even where the study used another organism, and not in the table's order.

Genes (10): ACTB, AKT1, ALB, ESR1, HIF1A, HSP90AA1, PPARG, PTGS2, SRC, VEGFA
Column: nutrients-15-04349.nxml--Name
Caption: connectivity, the top 10 targets including ALB, ACTB, AKT1, VEGF, and others were selected (**Table 2**)  The top 10 intersection targetsALBACTBAKT1VEGFAHSP90AA1HIF1APPARGESR1SRCPTGS2

Paper: PMC10609606
